Paper: PMC7171688
Source: Rummagene, which extracts columns of genes from supplementary tables. Genes are given as human symbols even where the study used another organism, and not in the table's order.

Column: 9780981.f10.docx-0-Regulator
Caption: Table S2: master regulated analysis results  Click here for additional data file
Genes (43): AGTR1 AKT3 ANGPTL1 ANGPTL2 APOD BMPR1B CCL2 CLEC11A COLEC12 CTSG CX3CR1 CXCL12 DES EDNRA ELN FABP4 FGF10 FGF13 FGF2 FGF7 GHR GREM1 GREM2 HGF IGF1 IL33 NGFR NR2F1 NRP2 NRTN OGN PDGFRL PGR PTGER3 PTGFR PTN S100B SCG2 SLC22A17 SLIT2 TAC1 TNC TPM2
